Paper: PMC8564443
Gene lists read by software from the paper's tables and supplementary files (Rummagene). Names were converted to human gene symbols, whatever the organism studied; row order is not kept.

Column: ADVS-8-2102354-s002.xlsx-Supplementary_Table_S3-Supplementary_Table_S3_Top_5_Hub-genes_for_each_individual_consensus_module_determined_based_on_mean_kME
Caption: (PCA) and hierarchical clustering (Figure 1B,C; for analysis of individual cell lines see Figure **S1**)  Supplemental Tables  Click here for additional data file
Genes (226): AAK1 ABCG1 ADAMTS20 ADCY2 AKAP12 AMIGO1 ANKRD28 ANKRD50 APOBEC3B ARB2A ARRDC3 ATP1B2 ATP2B2 ATP5MC1 BCL2L12 BIN1 BORA BRD7 C6orf89 CALN1 CAMK2G CAPS2 CCBE1 CCT2 CD9 CDH22 CDHR1 CDK9 CDKN2AIP CELSR1 CEP78 CGREF1 CHD4 CHD7 CHN1 CKS2 CNKSR1 COL1A1 COQ10B COQ4 CPSF2 CPSF4 CRYZL1 CSGALNACT2 CSMD2 CSRP2 CST3 CXCR4 CYB561D1 DGKI DIP2B DMPK DNALI1 DOCK11 DPYSL4 DTX3L DYRK2 EFNB3 EIF4EBP2 ELAVL3 EPB41 ESRP1 EWSR1 EYA1 EZH2 FADS3 FAM114A1 FAM193B FBXO25 FCHSD1 FER FYN GBGT1 GCNT4 GNG2 GNPNAT1 GPATCH11 GRIA2 GRID2 GRIK1 HAUS2 HECTD4 HECW2 HERC6 HIGD2A HJURP HNRNPU HSPD1 IFT52 IGFBPL1 INSM1 KCNK5 KIF18A KIF19 KIF4A KIFC3 KRABD4 LIG1 LMBRD2 LTA4H LUC7L MACROH2A1 MAPRE2 MCAM MED13 MEIS1 MFAP4 MICALL1 MPZL3 MREG MT-CO2 MT-ND2 MT-ND4 MT-ND4L MTUS1 MYH14 NAP1L1 NCKAP5L NCOA6 NEK2 NGFR NPR2 NPTXR NR3C2 NRK OAF ORC6 OTX2 PALLD PAMR1 PANX2 PARP9 PCDHGB4 PCNA PDS5B PGGHG PHC1 PHF6 PIK3CA PLCB4 PLEKHB1 PLP2 PLPP2 POLA1 POLE POU2F1 PPIH PRDM12 PRKAR2A PRKCE PRR14 PXDC1 RAB17 RABEP1 RAI14 RASSF3 REEP1 RHPN1 RND3 ROCK2 ROR2 RPL29 RPL32 RPL37 RPS11 RPS2 RPS7 RSF1 RTL6 RUFY3 SAMHD1 SETBP1 SH2D5 SHC1 SHF SHTN1 SLC16A10 SLC25A34 SLC9A7 SLCO2B1 SMARCA5 SNCB SORBS2 SOX21 SPA17 SPATA33 SRPK2 SRRM4 SRRT SUPT16H SUPT7L SUSD2 TAF9B TAMALIN TBC1D19 TBX2 TDRP TEAD2 TEX15 TFAP2B TGFBR1 TGFBR3 TGS1 TKTL1 TMEFF2 TMEM120B TMEM151B TMEM273 TMOD1 TRIM67 TRMT9B TRO TRPV1 TSPO UBASH3B UNG VLDLR WASHC3 WHRN WLS XPA YAF2 ZEB1 ZFR ZW10 ZYG11B

Column: ADVS-8-2102354-s002.xlsx-Supplmentary_Table_S4-Supplementary_Table_S4_StringDB_Eigenvector_and_betweeness_centrality
Caption: (PCA) and hierarchical clustering (Figure 1B,C; for analysis of individual cell lines see Figure **S1**)  Supplemental Tables  Click here for additional data file
Genes (243): ADCY5 ADCY8 AGO1 AGTR2 AKT1 ANAPC10 ANAPC13 ANAPC2 ANAPC5 APOA1 APP AREL1 ARHGAP26 ARHGDIB ATM ATP7A AURKB AVL9 AXIN2 BCAR1 BDKRB2 BMP2 BOP1 BTBD6 C2CD3 CAMK2N2 CASP8 CAV1 CCNB1 CCNB2 CCNB3 CCR10 CD79B CDC27 CDK1 CDK5RAP2 CENPA CENPE CENPF CNKSR1 CNTLN CNTRL COL18A1 COL4A1 COL4A2 COL5A2 COX7B CPAP CST3 CSTF3 CTNNA1 CUL2 CUL5 CUL7 CXCL13 CXCR4 DET1 DLG4 DLGAP4 DNAH12 DTX3L DUSP3 EDEM3 ENO2 EPHA2 FARSA FBN1 FBXO4 FBXW11 FBXW5 FBXW8 FN1 FTSJ1 FZD10 GNAT3 GNB2 GNB5 GNG11 GNG12 GNG7 GPSM1 GTF2F2 GTF2IRD1 GTPBP4 HECTD1 HECW2 HERC6 HNRNPA0 HNRNPA2B1 HNRNPA3 HNRNPR HSP90B1 IFT140 IFT22 IFT46 IFT57 IFT88 ILK ILKAP IRF1 IRF5 ISG15 ITGB1 JPH3 KIF18A KIF20A KLHL11 KLHL22 LAMB2 LAMC1 LIF LRP5 LRRC41 LRRK2 LTN1 MAGOH MAGOHB MAN2A1 MAPK3 MAPK9 MIB2 MRPL18 MRPL20 MRPL22 MRPL28 MRPL33 MT-ATP6 MT-ATP8 MT-CO1 MT-CO2 MT-CO3 MT-ND1 MT-ND4 NCAPG NDC80 NDUFB7 NDUFB9 NDUFS7 NDUFS8 NEDD1 NIN NIP7 NMU NOC2L NOL8 NOP56 NUF2 OPRK1 P4HB PARP9 PAX6 PCNT PDPK1 PDYN PHC2 PLK1 POMC PRPF19 PSMB2 PSMB7 PSMC5 PSMD8 PTPN1 RAB15 RAB1A RAB33B RAB39B RAB3A RAB3D RAB5B RAB7A RHOB RHOC RHOJ RHPN1 RIGI RLIM RNF111 RNF115 RNF25 RNF6 RPL13 RPL13A RPL18 RPL3 RPL32 RPL4 RPL6 RPL7 RPLP2 RPS12 RPS13 RPS20 RPS4X RPS6 RPS7 RRM2 RRP7A SDHA SF1 SFRP1 SFRP5 SHC1 SNCB SNRPB SNRPF SORT1 SPOPL SPRY2 SRRT SRSF1 SST SSTR2 TGOLN2 TIMP1 TLR2 TMEM151A TOP2A TRIP12 TUBGCP4 UBC UBE2D4 UBE2E2 UBE2R2 UBE3A UBR1 UGGT1 UQCR10 UQCR11 USP18 VAMP2 VCAN WDR3 WLS WNT1 WNT10B WNT4 WNT5A WNT5B WNT8A YBX1 YIPF6 YWHAZ

Column: ADVS-8-2102354-s002.xlsx-Supplmentary_Table_S4-Unnamed_2
Caption: (PCA) and hierarchical clustering (Figure 1B,C; for analysis of individual cell lines see Figure **S1**)  Supplemental Tables  Click here for additional data file
Genes (243): ACTB ADCY7 AGO1 AKAP9 AKT1 ALDH18A1 ANXA1 APP ARID1A ARL13B ASCL1 ATF2 ATG3 ATM ATP2B2 ATP2B3 AXIN2 BAZ1B BBS10 BCAR1 BMP2 BPTF BRCA1 BTBD1 CALM1 CALR CAMK2N2 CASP3 CAV1 CCAR1 CCNH CCNT1 CD44 CDC25C CDC27 CDC42 CDH1 CDH11 CDK4 CENPA CETN3 CFTR CHD7 CHMP6 CNKSR1 COL1A1 COX4I1 CREB3L2 CREBBP CTNNB1 CUL5 CXCL12 CXCL16 CYCS DECR1 DLG4 DLGAP4 DNAJC17 DNM1 EDEM3 EEF2 EFNB2 EGFR EIF2S1 ENO2 ENY2 EPS15 ERBB2 ERCC1 ERCC3 ERH EXOSC10 EZH2 FARSA FN1 FTSJ1 GAP43 GAPDH GART GLI3 GNG12 GRB2 GRIA2 GRIN2B GRM4 GTF2IRD1 HDAC1 HK1 HNRNPA1 HSP90AA1 HSPA5 IFT88 IGFBP3 IL7R ILK INSR IRF1 IRF5 ISG15 ITGA1 ITGA2 ITPKB JPH3 JUN KCNC1 KCNT1 KIF1A LCP1 LCP2 LEF1 LRP5 LRRK2 MAPK1 MAPK3 MECP2 MMP2 MMP9 MPHOSPH10 MT-ATP6 MT-CO3 MT-ND1 MT-ND4 MTIF3 MYC NACA NACA2 NCOA6 NEDD4L NEUROD1 NFATC1 NME1 NME3 NOC2L NPM1 NTRK2 OPRK1 ORC5 OSGEP PAK2 PARK7 PAX2 PAX6 PCNA PHC2 PHF6 PLD1 POLD4 POLE3 POLR2D POLR2L PPA1 PPOX PPP1CA PPP2CB PRPF19 PSEN1 PSMA1 PSMC3 PTS QTRT1 RAB11A RAB21 RAB7A RB1 RBBP4 RFC3 RFC5 RHOA RHOB RHPN1 RIGI RPL26L1 RPL27A RPL9 RPS10 RPS27 RPS6KB1 RRP7A SAMHD1 SCAF8 SDHA SETD2 SHC1 SLC12A5 SMAD3 SMARCA1 SMARCA5 SNAP25 SNCB SNRPE SNX12 SPAG6 SPC25 SPP1 SPTAN1 SRC SST STAT1 STBD1 STX1A SULF1 SUMO2 SUPT6H SYT4 TBP TGOLN2 THBS1 TIMM10 TIMP2 TIMP3 TLN2 TLR2 TLR4 TMEM151A TNS1 TP53 TP53BP1 TRAF3 TRIM28 TXN TYMS U2AF2 UBA1 UBA52 UBB UBC UBE2C UBE2L6 UBE3A UBL5 UBTF UCP3 UGGT1 UTP14A VAPA VAV2 VCP VDAC2 VEGFA WNT4 WNT5A XPO1 YWHAB

Column: ADVS-8-2102354-s002.xlsx-Supplmentary_Table_S7-Supplementary_Table_S7_Supercluster_Hub-genes_determined_with_StringDB_and_Eigenvector_and_Betweeness_centrality
Caption: (PCA) and hierarchical clustering (Figure 1B,C; for analysis of individual cell lines see Figure **S1**)  Supplemental Tables  Click here for additional data file
Genes (30): ADCY5 ADCY7 ADCY8 AGTR2 BDKRB2 BTRC CDC5L DHX15 EIF4A3 GNB5 GNG7 IRF1 ISG15 NCBP1 NMU POLR2B POMC RBX1 RIGI RNF7 RPS2 RPS20 RPS3 RPS6 SKP1 SST STAT1 STAT3 UBA52 UBC

Column: ADVS-8-2102354-s002.xlsx-Supplmentary_Table_S7-Unnamed_2
Caption: (PCA) and hierarchical clustering (Figure 1B,C; for analysis of individual cell lines see Figure **S1**)  Supplemental Tables  Click here for additional data file
Genes (30): ACTB AKT1 APP ARL13B BBS10 CASP3 CD44 CDH1 CYCS EGFR ERBB2 EZH2 FN1 GAPDH GART HSP90AA1 KITLG LRRK2 MYC RHOA SRC STAT1 STAT3 TLR4 TP53 TP53BP1 TRIM28 TXN VEGFA WDTC1

Column: ADVS-8-2102354-s002.xlsx-Supplementary_Table_S19-Supplementary_Table_S19_OpenTarget_com_migraine_with_aura_disease_association; ADVS-8-2102354-s002.xlsx-Supplementary_Table_S19-Unnamed_1
Caption: (PCA) and hierarchical clustering (Figure 1B,C; for analysis of individual cell lines see Figure **S1**)  Supplemental Tables  Click here for additional data file
Genes (114): ABCA2 ACHE ADAM23 ADORA1 ADORA2A ADORA2B ADORA3 ADRB1 ADRB2 AGTR1 AIFM1 ARAF ASPA ASS1 ATP1A2 ATP2B1 ATP2B2 ATP7A ATP7B ATP8A2 ATRN CACNA1A CACNA1E CACNA1F CACNA2D2 CDKN2A CERS1 CISD2 CLCN3 CNR1 CNTNAP1 COLQ CTNNB1 DAB1 DBNL DNAH5 DRD2 EGR2 ERCC6 ERCC8 GABRA1 GALC GDF1 GLB1 GLRA1 GLRB GNAO1 GNPTAB GRID2 GRM1 HCN2 HEXB HPRT1 HRH1 HTR1B HTR1D HTR1F HTR3A HTR4 HTR7 HTRA2 HTT JAM3 KCNA1 KCNA2 KCNAB2 KCNJ6 KCNN2 KCNQ1 L1CAM LYST MBP MECP2 MPZ MTNR1A MTNR1B NDRG1 NDUFS4 NEFL NPC1 OPA1 OTC PDE6B PITPNA PLA2G6 PLAA PLP1 PMP22 PRKAB1 PRNP PSAP PTGS1 PTGS2 PURA QKI RELN RORA SCD SCN1A SCN8A SCNN1A SCYL1 SHANK3 SLC6A2 SLC6A4 SMPD1 SOX10 SULT4A1 TOM1L2 TOR1A TPP1 UGT8 ZNF24 ZNF423

Column: ADVS-8-2102354-s002.xlsx-Supplementary_Table_S20-Supplementary_Table_S20_OpenTarget_com_neuropathic_pain_association; ADVS-8-2102354-s002.xlsx-Supplementary_Table_S20-Unnamed_1
Caption: (PCA) and hierarchical clustering (Figure 1B,C; for analysis of individual cell lines see Figure **S1**)  Supplemental Tables  Click here for additional data file
Genes (63): ACHE ADORA1 ADORA2A ADRB2 ALDH5A1 ATP4A CACNA1B CACNA1G CACNA1H CACNA1I CACNA2D1 CACNA2D2 CCR2 CHRNA4 CHRNB2 CNR1 DRD2 DRD3 DRD4 FAAH GRIN1 GRIN2A GRIN2B GRIN2C GRIN2D GRIN3A GRIN3B GRM5 GUCY1B1 HTR2A HTR2C KNG1 MAOA MAOB MAPK11 MAPK14 NUDT1 OPRD1 OPRK1 OPRM1 OXTR PCP2 PTGS1 PTGS2 RORA SCN10A SCN11A SCN1A SCN2A SCN3A SCN4A SCN5A SCN7A SCN8A SCN9A SIGMAR1 SLC6A2 SLC6A4 SNAP25 SNX8 STXBP2 TRPV1 TRPV3
